Paper: PMC9515075
Source: Rummagene, which extracts columns of genes from supplementary tables. Genes are given as human symbols even where the study used another organism, and not in the table's order.

Column: 41598_2022_20287_MOESM1_ESM.docx-3-Gene_Symbol
Caption: for genotyping. The genetic information of these 11 SNPs is summarized in supplemental Table **S1**  Supplementary Information
Genes (17): SPCS1, SFMBT1, GLYCTK, NT5DC2, GNL3, ITIH4, RFT1, POC1A, NEK4, PBRM1, ITIH1, STIMATE, PPM1M, GLT8D1, DNAH1, MUSTN1, WDR82
